Source: Rummagene, which extracts columns of genes from supplementary tables. Genes are given as human symbols even where the study used another organism, and not in the table's order.

Genes (2412): A4GALT, AAAS, ABCA13, ABCA2, ABCA3, ABCA7, ABCB6, ABCB9, ABCC10, ABCC11, ABCC8, ABCG1, ABHD11, ABHD14A, ABHD14A-ACY1, ABHD14B, ABHD8, ABTB2, ACAD8, ACADM, ACAP2, ACAP3, ACCS, ACHE, ACLY, ACOT12, ACOX3, ACP1, ACRBP, ACSBG2, ACSS1, ACTB, ACTG1, ACTL10, ACTL7B, ACTL8, ACTN2, ACTRT2, ACY3, ADAM10, ADAM12, ADAM22, ADAM33, ADAMTS10, ADAMTS13, ADAMTS2, ADAMTS7, ADAMTSL1, ADARB2, ADCY1, ADCY5, ADCY6, ADCY7, ADGRA2, ADGRB1, ADGRB2, ADGRF5, ADGRL1, ADISSP, ADM, ADPGK, ADRA2A, ADRA2C, ADRM1, AFG1L, AFG2B, AGAP2, AGAP4, AGBL5, AGFG2, AGGF1, AGK, AGO2, AGO4, AGPAT3, AGRN, AGTRAP, AGXT, AHCYL2, AHDC1, AHNAK, AHNAK2, AIDA, AIFM3, AIM2, AKAP6, AKAP8, AKIRIN1, AKR7L, ALDH16A1, ALDH1B1, ALG13, ALG2, ALG6, ALK, ALPK3, ALPL, ALS2, ALS2CL, AMBRA1, AMFR, AMIGO3, AMOTL2, ANGPTL8, ANKDD1A, ANKLE1, ANKRD11, ANKRD13D, ANKRD2, ANKRD30BL, ANKRD63, ANKS1A, ANKS3, ANKS6, ANO8, ANXA7, AP2A1, AP2B1, AP3D1, APAF1, APBB1IP, API5, APOA5, APOL1, APTX, AQP2, AQP4, ARAP1, ARCN1, ARF5, ARHGAP12, ARHGAP21, ARHGAP22, ARHGAP23, ARHGAP32, ARHGAP39, ARHGAP45, ARHGAP9, ARHGDIG, ARHGEF10, ARHGEF18, ARHGEF3, ARID1B, ARID3A, ARID3B, ARL10, ARL13B, ARL2BP, ARLN, ARMC5, ARMH4, ARPC4-TTLL3, ARSG, ARSI, ARVCF, ASAP2, ASB3, ASB6, ASCC3, ASGR1, ASMTL, ASPSCR1, ASS1, ASTN1, ASTN2, ATAD3B, ATF7IP2, ATG16L1, ATG4D, ATG9B, ATN1, ATOSA, ATP11A, ATP13A1, ATP13A4, ATP1A1, ATP1A2, ATP1B1, ATP2A1, ATP2A3, ATP4A, ATP5F1A, ATP5F1B, ATP5IF1, ATP5MC2, ATP5MC3, ATP6V0B, ATP6V0C, ATP6V0E2, ATP6V1F, ATP7B, ATP8B3, ATP9A, ATPAF2, ATXN7L1, AVPR1B, AZIN2, B3GAT1, B4GALNT4, B4GAT1, BACH1, BAHCC1, BAIAP2, BAIAP2L1, BAP1, BARHL1, BAX, BBS4, BCAR1, BCKDHB, BCL11A, BCL11B, BCL2L1, BCL2L10, BCL6B, BCL9L, BCO2, BDH1, BDKRB2, BDP1, BEND4, BET1L, BEX3, BICD2, BICRA, BIN2, BMP2K, BMP3, BMP8A, BMP8B, BORCS8, BORCS8-MEF2B, BPNT2, BPTF, BRD10, BRF1, BRK1, BRPF3, BRSK2, BSN, BSPH1, BTBD19, BTBD2, BTNL2, C10orf105, C10orf90, C11orf21, C11orf68, C11orf87, C16orf86, C17orf67, C19orf25, C19orf67, C1QTNF4, C1QTNF6, C1R, C1RL, C1orf122, C1orf226, C22orf39, C2CD4D, C4A, C5orf47, C6orf120, C8orf82, CABLES2, CACNA1H, CACNA2D1, CACNA2D2, CACNA2D4, CADM4, CALD1, CALHM1, CALML3, CALY, CAMK1G, CAMK2B, CAMK2G, CAMSAP3, CAMTA1, CAND2, CAPN10, CAPN12, CAPN5, CARD8, CARNS1, CARS1, CASD1, CASKIN1, CAST, CATSPER1, CATSPER2, CATSPERE, CBR1, CBR3, CBR4, CBS, CBX1, CBX2, CC2D1A, CCDC102A, CCDC106, CCDC110, CCDC146, CCDC157, CCDC158, CCDC17, CCDC186, CCDC3, CCDC59, CCDC88B, CCDC92, CCDC97, CCDC9B, CCM2L, CCNC, CCND1, CCNO, CCR4, CCS, CCT6B, CCT8, CD2BP2, CD79B, CD81, CDC27, CDC37L1, CDC42BPB, CDC42BPG, CDC42EP4, CDC50B, CDCA4, CDH2, CDHR5, CDK14, CDK18, CDK2AP2, CDK8, CDKL5, CDKN2AIP, CDKN2B, CDKN2D, CEBPB, CELF3, CELSR1, CEP104, CEP112, CEP120, CEP128, CEP170B, CEP57, CEP57L1, CERCAM, CERS1, CERS6, CFAP157, CFAP263, CFAP46, CFAP61, CFAP74, CFD, CFL1, CGN, CHAC1, CHAD, CHD1, CHD6, CHD8, CHDH, CHERP, CHFR, CHID1, CHKA, CHKB, CHLSN, CHPF, CHPF2, CHRD, CHRM4, CHRNB1, CHST1, CHST13, CHST5, CHST6, CHST8, CHTF18, CIC, CIITA, CILP2, CKAP5, CKB, CKMT2, CKS2, CLASP1, CLCN3, CLDN23, CLDN5, CLEC16A, CLEC18B, CLEC3B, CLIC5, CLIC6, CLIP1, CLMN, CLP1, CLPTM1L, CLYBL, CMBL, CMIP, CMKLR1, CMPK2, CNEP1R1, CNN1, CNNM1, CNNM2, CNOT1, CNOT12, CNPY2, CNTNAP1, CNTNAP3B, CNTRL, CNTROB, COA1, COBL, COG2, COL15A1, COL18A1, COL19A1, COL1A1, COL26A1, COL4A2, COL5A3, COL6A1, COL7A1, COL9A3, COPS6, CORO1B, CORO7, CORO7-PAM16, COX4I1, COX5B, CPAMD8, CPEB3, CPN1, CPNE4, CPSF1, CPT1C, CRACD, CRACDL, CRAMP1, CRB2, CRB3, CRCP, CREB3L2, CREB3L4, CREBBP, CRIP3, CROCC, CROCC2, CRTAP, CRTC2, CRY2, CRYAB, CSMD1, CSNK1D, CSNK2A1, CSPG4, CST3, CTBP2, CTC1, CTNNB1, CTNNBIP1, CTNS, CTU1, CUL4A, CUL9, CUX1, CUX2, CWC25, CX3CL1, CXXC4, CXXC5, CYB5B, CYB5D2, CYFIP1, CYGB, CYP11A1, CYP11B1, CYP11B2, CYP24A1, CYP26B1, CYP27B1, CYP2D7, CYP4F11, CYP4F2, CYP4F3, CYTH3, D2HGDH, DAB2IP, DAGLA, DAGLB, DBN1, DCAF4, DCLK1, DCP1A, DCTN2, DDX11, DDX19B, DDX39B, DDX3X, DDX41, DDX46, DDX5, DDX50, DDX51, DEAF1, DEDD2, DEGS2, DENND1A, DENND2B, DENND4B, DFFB, DGCR6L, DGKB, DHRSX, DHX32, DHX35, DHX37, DHX38, DHX40, DIDO1, DIP2A, DIP2C, DIPK2A, DISP2, DLG3, DLG4, DLG5, DLGAP2, DLGAP3, DLL4, DMKN, DMRTA2, DMWD, DNAAF10, DNAAF5, DNAH14, DNAH2, DNAI3, DNAJB8, DNAJC1, DNAJC16, DNASE1L2, DNHD1, DNMT1, DOCK1, DOCK6, DOK3, DOK7, DONSON, DOT1L, DPEP3, DPF2, DPP6, DPP9, DPYS, DPYSL3, DRC5, DRD3, DRD4, DRGX, DSCAM, DTNBP1, DTWD1, DTX3, DTYMK, DUOX1, DUOX2, DUS3L, DUSP26, DUSP28, DVL1, DVL3, DXO, DYNC1LI1, DYNC1LI2, DYNC2I2, DYNLT2B, E4F1, EARS2, EBNA1BP2, ECE2, ECI1, EDC4, EEF1A1, EEF1AKMT4-ECE2, EEF1B2, EEF1G, EEF2, EFCAB8, EFNA5, EFNB1, EGFL7, EGLN2, EHBP1L1, EIF1, EIF2A, EIF3K, EIF3L, EIF4A1, EIF4A2, EIF4E, EIF4G1, EIF4G2, EIF4G3, EIF5A, ELAVL2, ELAVL3, ELF1, ELL, ELOVL5, ELP2, ELP4, EME2, EMILIN1, EML2, EML3, EN2, ENAH, ENGASE, ENO1, ENOSF1, ENTHD1, ENTPD6, ENTPD8, EPCIP, EPHA10, EPHB6, EPPK1, EPRS1, EPS15L1, EPS8L2, ERCC1, ERCC6L2, ERI1, ERVK3-1, ESPL1, ESPNL, ESYT1, ETF1, ETNK2, ETV2, EVPL, EVX2, EWSR1, EXD3, EXOC2, EXOC3L1, EXOC6, EXOC6B, EXOSC1, EXOSC3, EXOSC4, EXOSC7, EXOSC8, EXT1, EYA1, EYA3, F10, F2RL3, F3, FAAP100, FAAP20, FAF1, FAM110A, FAM117A, FAM124A, FAM161B, FAM181B, FAM193A, FAM193B, FAM229A, FAM234A, FAM78A, FAN1, FARSA, FASN, FASTK, FASTKD4, FBLIM1, FBLN5, FBN3, FBXL16, FBXO31, FBXO46, FBXW5, FBXW9, FCGBP, FCGRT, FCHO1, FCMR, FCN3, FCSK, FEV, FFAR4, FGD5, FGF17, FGF19, FGF23, FGF6, FGFR3, FGFR4, FGR, FHL3, FHOD1, FHOD3, FIMP1, FJX1, FKBP10, FLCN, FLG2, FLII, FLNC, FLT4, FMC1-LUC7L2, FN1, FNBP1L, FNDC3A, FNIP2, FOCAD, FOXA3, FOXB1, FOXC2, FOXD2, FOXD3, FOXE1, FOXG1, FOXK1, FOXN1, FOXN3, FOXQ1, FRMD4B, FRMD6, FSCN2, FSD1, FSTL1, FUT7, FUT8, FUZ, FZD1, FZD9, G0S2, G3BP1, GABBR1, GAD1, GAL3ST1, GAL3ST3, GALK1, GALNT9, GAPDH, GAREM2, GARIN4, GARRE1, GART, GAS2L1, GATA6, GBX2, GCC2, GCGR, GDF1, GDF6, GDF7, GEM, GFPT2, GGNBP2, GHDC, GIGYF1, GIPC1, GIPR, GIT1, GJC2, GJD4, GLB1, GLI3, GLI4, GLIS1, GLOD4, GLUL, GLYCTK, GMDS, GMIP, GMPPB, GMPS, GNA12, GNAS, GNB1, GNB1L, GNB2, GNG5, GNL3, GOLGA3, GON4L, GOT2, GPAT4, GPC1, GPN2, GPNMB, GPR108, GPR146, GPR152, GPR20, GPR75-ASB3, GPR78, GPRC5B, GPRC5C, GPS1, GPSM1, GPT, GRAMD1A, GRB10, GREB1, GREB1L, GRIK3, GRIN3B, GRK6, GRM4, GRSF1, GSDMD, GSPT1, GSTP1, GTF3C1, GTF3C4, GTF3C6, GUK1, GYS1, GZF1, GZMM, H1-2, H2AC11, H2AC13, H2AC20, H2AC6, H2AC8, H2AZ2, H2BC11, H2BC12, H2BC15, H2BC18, H2BC5, H3C10, H3C12, H4C11, H4C16, H4C2, H4C3, H4C4, H4C5, H4C8, H6PD, HACL2, HAGH, HAPLN4, HARS1, HAT1, HBA2, HBD, HDAC10, HDAC5, HDAC6, HDGFL1, HDHD3, HEBP1, HECTD3, HECTD4, HECW2, HELZ2, HERC1, HERC2, HEXB, HINT1, HIP1R, HIPK2, HIRA, HJURP, HK3, HLA-B, HLA-C, HLX, HMCN1, HMGCS1, HMGXB3, HNRNPA0, HNRNPH1, HNRNPL, HNRNPM, HNRNPU, HOXA3, HOXA4, HOXA5, HOXA9, HOXB13, HOXB3, HOXB5, HOXC6, HOXC9, HOXD1, HPSE2, HR, HRAS, HRC, HRNR, HS6ST2, HSBP1, HSD11B1L, HSPA1B, HSPA2, HSPG2, HUS1B, HUWE1, ID1, ID3, IDE, IDH3A, IDUA, IFFO2, IFT140, IFT46, IGDCC3, IGF1R, IGF2BP1, IGFALS, IGSF10, IGSF3, IGSF9, IGSF9B, IL13RA1, IL17B, IL17RA, IL17RE, IL27RA, IL31RA, IL4I1, ILDR2, ILF3, INA, INAVA, INHA, INPP5J, INTS1, INTS11, IPO4, IPO7, IPO8, IRF2BP2, IRF3, IRF5, IRF7, IRF9, IRGC, IRGQ, IRS4, IRX3, IRX4, ISLR2, ISM2, ISOC2, ISYNA1, ITGAX, ITGBL1, ITLN2, ITM2C, IVD, JAG2, JAKMIP3, JMJD1C, JMJD7, JMJD7-PLA2G4B, JOSD1, JOSD2, JPH1, JPT1, JUN, JUNB, KANK1, KANK2, KANK3, KANSL1, KATNAL2, KBTBD11, KCND3, KCNG3, KCNG4, KCNH2, KCNH3, KCNJ12, KCNJ4, KCNK16, KCNK3, KCNMA1, KCNN2, KCNQ1, KCNQ2, KCNQ3, KCNV1, KCNV2, KCTD12, KCTD17, KCTD2, KCTD3, KDELR2, KDM1A, KDM2B, KDM4B, KDM5C, KDM6A, KDM6B, KHDC4, KHSRP, KIAA0319L, KIAA1549L, KIAA1614, KIAA2013, KIF13B, KIF15, KIF17, KIF1C, KIF21B, KIF26A, KIF26B, KIF2A, KIF6, KIF7, KIFC3, KIRREL1, KLC1, KLC3, KLC4, KLF1, KLF4, KLHDC4, KLHDC8B, KLHL17, KLHL18, KLHL21, KLHL29, KLHL33, KLHL38, KLK11, KMT2B, KMT2D, KMT5C, KNDC1, KPNA4, KPTN, KRABD4, KREMEN1, KRT32, KRT36, KRT38, KRT5, KRT77, KRT80, KRT85, KRTAP19-3, LACTBL1, LAMA2, LAMA5, LAMB2, LAMC3, LAMTOR5, LAPTM4B, LARP4, LATS2, LBX1, LCAT, LCE1E, LCNL1, LCORL, LDB3, LDHD, LDLRAD2, LDLRAP1, LEMD3, LENG1, LGALS4, LGR5, LGR6, LHX3, LHX6, LIMK1, LIMS2, LINGO1, LIPC, LIPE, LKAAEAR1, LMBR1L, LMCD1, LMF2, LMNB2, LMTK2, LMX1B, LOX, LOXHD1, LRCH2, LRCH3, LRCH4, LRFN1, LRFN3, LRIG1, LRRC14, LRRC23, LRRC24, LRRC32, LRRC34, LRRC37B, LRRC45, LRRC4C, LRRK1, LRRTM1, LRWD1, LSM2, LSM8, LSP1, LTB4R, LTBP3, LUC7L2, LUC7L3, LY6G6D, LY6K, LYL1, LYSMD4, LYST, LZTS2, MAB21L2, MACROD1, MAF, MAG, MAGEL2, MAGI1, MAMDC4, MAML3, MAN2B1, MAP1A, MAP1S, MAP3K14, MAP3K6, MAP3K9, MAP4, MAP4K4, MAP7, MAPK12, MAPK6, MARK4, MARVELD2, MAST1, MAST3, MATN4, MBD5, MBLAC2, MBTPS2, MCF2L, MCF2L2, MCIDAS, MCM5, MCM7, MCMBP, MCRIP1, MDC1, MDGA1, MDK, MED13, MED16, MED24, MED25, MED26, MEGF6, MEGF8, MELTF, MEN1, MESP1, METTL25B, METTL27, METTL2B, MEX3D, MFHAS1, MFSD12, MGRN1, MGST2, MIA3, MIEF1, MIEF2, MIF, MIGA2, MIMS2, MKI67, MKNK1, MKNK2, MKRN2OS, MKX, MLEC, MLF2, MMP21, MMP24, MN1, MNT, MOB3C, MORF4L1, MOV10, MPC1, MPLKIP, MPP1, MPPED1, MRC2, MRGPRE, MRGPRX2, MROH2A, MROH5, MROH6, MROH8, MRPL20, MRPL23, MRPL34, MRPL39, MRPL41, MRPS2, MRPS22, MSLN, MT-ATP6, MT-ATP8, MT-CO1, MT-CO2, MT-CO3, MT-CYB, MT-ND1, MT-ND4, MT-ND5, MTA1, MTCL2, MTCL3, MTDH, MTHFD2L, MTMR11, MTNR1B, MTOR, MTRES1, MUC1, MUC19, MUC5B, MUC6, MYADML2, MYBBP1A, MYG1, MYH11, MYH13, MYH14, MYH15, MYH7, MYH7B, MYH9, MYL6, MYLK, MYO15B, MYO18A, MYO1D, MYO7B, MYOM3, MYORG, MYSM1, NAA35, NAAA, NACC1, NAPB, NAT16, NAT9, NAV1, NAXD, NBEAL1, NCAPD2, NCAPH2, NCDN, NCLN, NCOA6, NCOR2, NDEL1, NDRG1, NDUFA6, NDUFAB1, NDUFAF6, NDUFB1, NDUFB7, NDUFS3, NDUFS6, NDUFS7, NECAB3, NEIL1, NEK7, NELFA, NES, NETO2, NEU4, NEURL1B, NEURL4, NF1, NFAM1, NFATC1, NFKBID, NFX1, NHERF1, NIBAN1, NISCH, NKAIN3, NKX2-1, NKX6-1, NLRC3, NLRX1, NME4, NMT1, NOD2, NOL4L, NOL6, NOP53, NOP56, NOP58, NOS1AP, NOS2, NOS3, NOTCH1, NOTCH2, NOTCH3, NOTUM, NOVA2, NPAP1, NPAS3, NPBWR1, NPC1L1, NPFFR1, NPHS1, NPTX2, NR1H2, NR2F2, NR4A1, NR5A2, NRBP2, NRG2, NRL, NRN1, NRROS, NSG1, NSMF, NT5DC2, NTF4, NTPCR, NTSR1, NTSR2, NUBP2, NUCKS1, NUCLEOLIN, NUDCD3, NUDT17, NUP107, NUP153, NUP205, NUP210, NUP210L, NUP62, NUP98, NYAP1, OAZ1, OBSCN, ODAD1, OGFR, ONECUT1, ONECUT3, OPCML, OPLAH, OR1K1, OR2C1, OR51E2, OSBP2, OSBPL1A, OSBPL7, OSGIN1, OSR1, OTOG, OTOP1, OTOP3, OTUD7A, OVCH1, OVGP1, OVOL2, OXER1, P2RX6, P2RY11, P2RY2, P3H1, PABIR2, PABPC1, PABPC4, PADI1, PAF1, PALM2AKAP2, PALS1, PAN3, PANK2, PANK4, PANX2, PAPLN, PAQR4, PARD3B, PARD6B, PARD6G, PARP11, PARS2, PAX1, PAX2, PAX7, PAXBP1, PBX4, PC, PCBP2, PCDH15, PCDH17, PCDH20, PCDHA1, PCDHA10, PCDHA11, PCDHA12, PCDHA13, PCDHA2, PCDHA3, PCDHA4, PCDHA5, PCDHA6, PCDHA7, PCDHA8, PCDHA9, PCDHAC1, PCDHAC2, PCDHB4, PCDHB5, PCDHB8, PCDHGA1, PCDHGA10, PCDHGA11, PCDHGA2, PCDHGA3, PCDHGA4, PCDHGA5, PCDHGA6, PCDHGA7, PCDHGA8, PCDHGA9, PCDHGB1, PCDHGB2, PCDHGB3, PCDHGB4, PCDHGB5, PCDHGB6, PCDHGB7, PCIF1, PCLO, PCNT, PCNX3, PCSK1N, PCSK4, PCSK9, PCYT1A, PDCD1, PDE2A, PDE4B, PDE6A, PDHX, PDIA5, PDP1, PDS5A, PDXDC1, PDZRN4, PEAK3, PELI3, PEMT, PENK, PERM1, PEX11G, PEX5, PFAS, PFKL, PGAM5, PGAP6, PGR, PHETA2, PHF21B, PHRF1, PHYKPL, PI4KA, PICK1, PIERCE1, PIEZO1, PIF1, PIGG, PIGX, PIGZ, PIK3CG, PILRB, PIN1, PIP5K1C, PIPOX, PITPNM1, PITPNM2, PITX1, PKD1, PKDCC, PKIB, PKN3, PLA2G1B, PLA2G3, PLCB2, PLCB3, PLCD1, PLCD3, PLCG1, PLD4, PLD6, PLEC, PLEKHA7, PLEKHG1, PLEKHG4B, PLEKHG5, PLEKHH1, PLEKHH3, PLEKHM1, PLEKHM2, PLIN1, PLIN5, PLK1, PLOD3, PLPP1, PLPP5, PLPPR3, PLPPR4, PLS1, PLXDC1, PLXNB1, PLXNB2, PML, PMM2, PNP, PNPLA2, PNPLA6, PNPT1, POC1B, PODNL1, PODXL, PODXL2, POFUT4, POLE, POLR2A, POLR3A, POLR3E, POLRMT, POM121L2, POMGNT2, POMK, POMT2, POR, POTEM, POU3F3, PPAN, PPAN-P2RY11, PPEF2, PPFIA1, PPFIBP1, PPHLN1, PPIE, PPIL2, PPL, PPP1CA, PPP1R10, PPP1R13B, PPP1R13L, PPP1R14B, PPP1R3D, PPP1R7, PPP1R9A, PPP2R3B, PPP2R5D, PPP4C, PPP4R2, PPP5C, PPP6R1, PPRC1, PPWD1, PRDM11, PRDM15, PREX1, PRKCG, PRKCH, PRKCI, PRKCSH, PRKD2, PRKD3, PRMT2IP, PRMT5, PRMT6, PROB1, PRPF8, PRR19, PRR5L, PRRC2A, PRRC2B, PRRC2C, PRRT3, PRRT4, PRSS12, PRSS27, PRSS56, PRSS8, PRTN3, PRUNE2, PSD, PSD3, PSIP1, PSMA3, PSMB1, PSMB11, PSMB9, PSMC4, PSMD11, PSMD5, PSMG4, PTBP1, PTCD3, PTCH1, PTCH2, PTCHD3, PTDSS2, PTGDS, PTGER2, PTGFRN, PTGIR, PTPN21, PTPN6, PTPRN, PTPRR, PTPRS, PTRH1, PTRHD1, PUM1, PUM3, PWP1, PWP2, PWWP2A, PXDN, PXDNL, PYCR1, PYGM, QRICH2, QTGAL, QTRT1, QTRT2, R3HDM1, R3HDML, RAB18, RAB1B, RAB34, RAB37, RAB3GAP2, RAB40A, RAB40C, RAB5C, RABGGTA, RABGGTB, RACK1, RAD9A, RAI1, RALA, RALGDS, RALGPS1, RALYL, RANGAP1, RAP1GAP, RARA, RARRES2, RASAL1, RASAL3, RASD1, RASEF, RASGRP2, RASL10A, RAVER1, RBFOX1, RBL1, RBM42, RBM47, RBM6, RBMX, RBMXL3, RBP4, RBPJL, RC3H2, RCC2, RCCD1, RECK, REEP6, RELT, REN, REPIN1, RESF1, RET, RETSAT, REXO1, RFFL, RFX1, RFXANK, RGCC, RGS12, RGS14, RGS9BP, RHBDD3, RHBDF1, RHD, RHOF, RHOT2, RIC3, RILPL1, RIN3, RIPK3, RNASE11, RNASEH2C, RNF123, RNF126, RNF149, RNF150, RNF157, RNF166, RNF215, RNF223, RNF225, RNF25, RNF4, RNF43, RNF44, ROCK2, ROM1, ROR1, ROR2, RORA, RPAP1, RPAP2, RPGRIP1L, RPL11, RPL13, RPL13A, RPL17, RPL17-C18orf32, RPL18A, RPL23, RPL23A, RPL26, RPL27, RPL27A, RPL3, RPL32, RPL36, RPL37, RPL37A, RPL38, RPL39, RPL3L, RPL4, RPL5, RPL7A, RPL8, RPLP1, RPLP2, RPRD2, RPS10, RPS10-NUDT3, RPS11, RPS12, RPS16, RPS17, RPS19, RPS20, RPS21, RPS23, RPS3, RPS4X, RPS5, RPS6, RPS6KA4, RPS7, RPS8, RPTOR, RRAGC, RREB1, RRP12, RSL1D1, RSU1, RTKN, RTL1, RTN1, RTN3, RTN4RL1, RTP5, RTTN, RUSF1, RUVBL1, RYR1, S1PR3, S1PR4, SACK1G, SACS, SALL2, SALL3, SALL4, SAP30, SARDH, SARM1, SAT1, SBF1, SBNO1, SBSN, SCAF1, SCAF8, SCAMP3, SCAND3, SCAP, SCARF2, SCART1, SCLY, SCN5A, SCNN1A, SCRIB, SCRN1, SCRN2, SCYL1, SDF2L1, SDHA, SDK1, SEC14L5, SEC23B, SEC31A, SEC61G, SELPLG, SEMA3G, SEMA5A, SEMA6A, SEMA7A, SERBP1, SERF2, SERPINA1, SERTAD1, SESN3, SETD1B, SETD6, SF3B3, SF3B4, SFRP4, SFTPC, SFXN1, SGPL1, SGSH, SGSM2, SH2B3, SH3GL1, SHANK3, SHC1, SHC4, SHF, SHH, SHISA9, SHKBP1, SHLD2, SHOX2, SHROOM1, SIAH2, SIK2, SIM2, SIN3B, SIPA1, SIPA1L3, SIRT4, SIRT7, SIX4, SKI, SKIC2, SKIC3, SKIC8, SLC12A3, SLC12A4, SLC12A5, SLC12A9, SLC15A3, SLC16A10, SLC16A14, SLC16A8, SLC17A7, SLC19A1, SLC1A5, SLC22A14, SLC22A3, SLC23A3, SLC25A22, SLC25A23, SLC25A26, SLC25A28, SLC25A3, SLC25A34, SLC25A37, SLC25A47, SLC25A48, SLC25A6, SLC26A1, SLC26A5, SLC27A3, SLC29A4, SLC2A4, SLC2A4RG, SLC30A10, SLC30A6, SLC32A1, SLC34A1, SLC34A3, SLC35A2, SLC35E2B, SLC35E4, SLC35F1, SLC37A3, SLC38A10, SLC39A3, SLC39A4, SLC39A8, SLC43A1, SLC43A2, SLC47A1, SLC4A2, SLC4A3, SLC4A5, SLC52A2, SLC5A1, SLC5A10, SLC5A2, SLC5A8, SLC6A16, SLC6A19, SLC6A8, SLC6A9, SLC7A6OS, SLC7A9, SLC8A3, SLC9A1, SLC9A5, SLIT1, SLIT2, SLTM, SMAD6, SMARCAL1, SMCHD1, SMCO4, SMOX, SMPD3, SMYD5, SNAPC4, SNED1, SNRNP70, SNRPB, SNRPC, SNTA1, SNTB2, SNX3, SNX30, SNX4, SNX5, SNX8, SOHLH1, SORBS2, SOSTDC1, SOX18, SOX4, SPACA1, SPACA6, SPACDR, SPAG5, SPAG6, SPATA33, SPC24, SPEM2, SPI1, SPINDOC, SPNS2, SPON1, SPPL2B, SPSB3, SPSB4, SPTAN1, SPTB, SPTBN2, SPTBN4, SRCIN1, SRD5A1, SREBF1, SRGAP3, SRRM2, SRRM5, SRSF1, SRSF5, SRSF6, SRSF8, SSBP4, SSC5D, SSH1, SSNA1, SSTR3, SSTR4, ST3GAL4, ST7, STAB1, STAC, STARD10, STARD9, STC2, STEAP1B, STK10, STK35, STOX2, STX4, STXBP5L, SUFU, SUGCT, SULT4A1, SUMO2, SUMO3, SUOX, SURF1, SUSD2, SUV39H1, SVOP, SYCP3, SYMPK, SYNCRIP, SYNGR2, SYS1, SYT1, SYT15, SYT8, TACC2, TACC3, TACR3, TAF1C, TAFA5, TANC1, TANGO2, TAS1R3, TASP1, TATDN1, TBATA, TBC1D10A, TBC1D10B, TBC1D12, TBC1D13, TBC1D16, TBL1X, TBL3, TBP, TBX5, TBXA2R, TCERG1L, TCF3, TCTN1, TDRD12, TDRD6, TECPR2, TEDC2, TEKT4, TEKTL1, TELO2, TENM4, TENT5B, TEP1, TERF2, TERT, TET3, TFF2, TGFBR3L, TGFBRAP1, TGM1, TH, THAP8, THBD, THSD4, TICRR, TIE1, TIGD3, TIMM23, TIMM44, TINAGL1, TIPE3, TLCD3A, TLE1, TLE2, TLE3, TLE4, TLN1, TLN2, TLNRD1, TLX1, TM9SF4, TMBIM6, TMC2, TMC6, TMCC1, TMCC3, TMED5, TMEM107, TMEM120B, TMEM132E, TMEM151B, TMEM158, TMEM175, TMEM178B, TMEM181, TMEM184B, TMEM185B, TMEM204, TMEM222, TMEM239, TMEM268, TMEM33, TMEM38A, TMEM42, TMEM53, TMEM63A, TMEM64, TMEM70, TMEM94, TMPPE, TMPRSS12, TMPRSS5, TMPRSS6, TMPRSS9, TMTC1, TMTC4, TNFRSF18, TNFRSF25, TNFRSF4, TNFSF12, TNFSF12-TNFSF13, TNIP1, TNKS, TNNI2, TNNT3, TNRC18, TNRC6A, TNRC6B, TNRC6C, TNS1, TOB2, TOLLIP, TOM1L2, TONSL, TOP2A, TOP3A, TOR4A, TOX2, TP53, TP53BP1, TP53I13, TPCN2, TPO, TPR, TPST2, TRAF4, TRAF7, TRAIP, TRANK1, TRAPPC14, TRAPPC6A, TRAPPC8, TRIM14, TRIM2, TRIM3, TRIM37, TRIM41, TRIM47, TRIM5, TRIM55, TRIM56, TRIM65, TRIM7, TRIM72, TRIML2, TRIO, TRIOBP, TRIP10, TRIP11, TRIP12, TRIR, TRMT2A, TRMT61A, TRPC4AP, TRPM1, TRPS1, TRPV1, TRRAP, TSC1, TSC2, TSKS, TSLIG3C, TSNARE1, TSPAN31, TSPEAR, TSPOAP1, TSPYL4, TSR1, TSSK2, TTC16, TTC28, TTC29, TTC9, TTLL12, TTLL3, TTYH1, TTYH3, TUBA1B, TUBB, TUBB3, TULP4, TVP23C, TVP23C-CDRT4, TWIST1, TXNDC5, TXNRD1, TXNRD2, TYMP, TYW1, TYW2, U2AF2, UBA1, UBE2C, UBE2Z, UBN1, UBR3, UBR4, UBTD2, UBTF, UGGT2, UHRF1, ULK1, ULK3, UMOD, UNC119B, UNC13D, UPK1A, UPK3B, UQCRH, URGCP, URGCP-MRPS24, USH2A, USHBP1, USO1, USP19, USP36, USP47, UTP23, UVRAG, UVSSA, VAC14, VARS1, VARS2, VASN, VASP, VAV3, VCF2, VIL1, VILL, VIM, VIPR1, VIT, VPS13B, VPS13C, VPS25, VPS33A, VSIG8, VWA2, WAC, WAPL, WARS2, WDPCP, WDR1, WDR43, WDR5, WDR55, WDR70, WDR81, WDR86, WDR90, WDR97, WFIKKN1, WIPI2, WIZ, WNK2, WNT10B, WNT9A, WRNIP1, WSCD2, WWP1, WWP2, XRCC5, YBX3, YDJC, YIF1B, YIPF2, YJEFN3, YTHDC2, YTHDF1, YWHAE, YWHAH, YWHAQ, YY2, ZAP70, ZBED1, ZBTB17, ZBTB25, ZBTB4, ZBTB46, ZBTB47, ZBTB7A, ZC3H10, ZC3H12C, ZC3H14, ZC3H7B, ZCCHC24, ZCCHC7, ZDHHC8, ZER1, ZFAND5, ZFAND6, ZFP36L1, ZFP64, ZFPM2, ZFR, ZFYVE28, ZIC2, ZMIZ2, ZMYND10, ZMYND19, ZNF100, ZNF135, ZNF142, ZNF180, ZNF205, ZNF208, ZNF212, ZNF213, ZNF235, ZNF253, ZNF264, ZNF268, ZNF296, ZNF316, ZNF318, ZNF319, ZNF341, ZNF384, ZNF407, ZNF410, ZNF414, ZNF429, ZNF43, ZNF48, ZNF486, ZNF488, ZNF493, ZNF496, ZNF503, ZNF512B, ZNF516, ZNF519, ZNF521, ZNF536, ZNF541, ZNF546, ZNF574, ZNF581, ZNF598, ZNF600, ZNF629, ZNF653, ZNF668, ZNF672, ZNF675, ZNF689, ZNF696, ZNF703, ZNF710, ZNF711, ZNF716, ZNF728, ZNF736, ZNF746, ZNF747, ZNF761, ZNF783, ZNF787, ZNF816, ZNF816-ZNF321P, ZNF837, ZNF862, ZRANB2, ZSWIM4, ZSWIM6, ZXDC
Column: 41598_2021_4101_MOESM2_ESM.xlsx-Hek-293ctr_Hek-293_NF90_siRNA-Supplemental_Table_S1_List_of_peaks_from_NF90_iCLIP_in_HEK-293_cells_experiment_cutof_foldchenge_0_5
Caption: NF90 target is presented in Fig. 1C, and a complete list in Supplementary Table **S1**  Supplementary Table S1

Paper: PMC8748789
